Source: Rummagene, which extracts columns of genes from supplementary tables. Genes are given as human symbols even where the study used another organism, and not in the table's order.

Genes (304): ABL1 ACVR1B AKT1 AKT2 AKT3 ALK ALOX12B AMER1 APC AR ARAF ARFRP1 ARID1A ARID1B ARID2 ASXL1 ATM ATR ATRX AURKA AURKB AXIN1 AXL BACH1 BAP1 BARD1 BCL2 BCL2A1 BCL2L1 BCL2L2 BCOR BCORL1 BLM BRAF BRCA1 BRCA2 BRD4 BRIP1 BTG1 CARD11 CASP8 CBFB CBL CCND1 CCND2 CCND3 CCNE1 CD274 CDH1 CDH2 CDH20 CDH5 CDK12 CDK4 CDK6 CDK8 CDKN1B CDKN2A CDKN2B CDKN2C CEBPA CHD2 CHD4 CHEK2 CHUK CIC CKS1B CREBBP CRKL CSF1R CTCF CTNNA1 CTNNB1 CUL3 CUL4A CUL4B CYLD DDR2 DICER1 DIS3 DNMT3A DOT1L EGFR EMSY EP300 EPHA3 EPHA5 EPHA6 EPHA7 EPHB1 EPHB4 EPHB6 ERBB2 ERBB3 ERBB4 ERCC4 ERRFI1 ESR1 EZH2 FANCA FANCC FANCD2 FANCF FANCL FAS FAT1 FAT3 FBXW7 FGF10 FGF12 FGF14 FGF19 FGF23 FGF3 FGF4 FGF6 FGF7 FGFR1 FGFR2 FGFR3 FGFR4 FH FLCN FLT1 FLT3 FLT4 FOXP1 FRS2 FUBP1 GABRA6 GATA3 GATA4 GATA6 GID4 GLI1 GNAS GRIN2A GRM3 GSK3B HGF HLA-A HNF1A HRAS IDH1 IGF1 IGF1R IGF2 IGF2R IKBKE INHBA INPP4B INSR IRF4 IRS2 JAK1 JAK2 JUN KAT6A KDM5A KDM5C KDM6A KDR KEAP1 KEL KIT KMT2A KMT2C KRAS LRP1B LTK LYN LZTR1 MAGI2 MAP2K1 MAP2K2 MAP2K4 MAP3K1 MAP3K13 MCL1 MDM2 MDM4 MEN1 MET MITF MLH1 MRE11 MSH2 MSH6 MST1R MTOR MUTYH MYC MYCL MYCN NBN NCOR1 NF1 NF2 NFKBIA NKX2-1 NOTCH1 NOTCH2 NOTCH3 NOTCH4 NPM1 NRAS NTRK1 NUDT1 NUP93 PALB2 PARP1 PARP4 PAX5 PBRM1 PDCD1LG2 PDGFRA PDGFRB PIK3C2B PIK3C3 PIK3CA PIK3CB PIK3CG PIK3R1 PLCG2 PMS2 POLD1 POLE PPP2R1A PRDM1 PREX2 PRKCI PRKN PRSS1 PRSS8 PTCH1 PTCH2 PTEN PTPN11 PTPRD QKI RAC1 RAD21 RAD50 RAD51 RAD51B RAD51C RAD54L RAF1 RANBP2 RB1 RBM10 REL RET RICTOR RNF43 ROS1 RPTOR RUNX1 RUNX1T1 SDHA SDHC SETD2 SF3B1 SH2B3 SLIT2 SMAD2 SMAD3 SMAD4 SMARCA4 SMARCB1 SMARCD1 SNCAIP SOX10 SOX2 SOX9 SPEN SPOP SPTA1 SRC STAG2 STAT4 STK11 SUFU TAF1 TBX3 TEK TERT TET2 TGFBR2 TOP1 TOP2A TP53 TP53BP1 TRRAP TSC1 TSC2 U2AF1 VEGFA VHL WT1 XPO1 XRCC3 ZNF217 ZNF703
Column: CAM4-10-53-s002.xlsx-Sheet1-Unnamed_2
Caption: protein and transcript effects are provided for the three MBC tumor types in Table **S2**  Table S2  Click here for additional data file

Genes (266): ABL1 ACVR1B AKT1 AKT2 AKT3 ALK AMER1 APC AR ARAF ARFRP1 ARID1A ARID1B ARID2 ATM ATR ATRX AURKA AXIN1 AXL BAP1 BARD1 BCL2 BCL2A1 BCL2L1 BCL2L2 BCOR BCORL1 BLM BRAF BRCA1 BRCA2 BRD4 BRIP1 BTK CARD11 CASP8 CBL CCND1 CCND2 CCND3 CCNE1 CD274 CDC73 CDH1 CDK12 CDK4 CDK6 CDK8 CDKN1B CDKN2A CDKN2B CDKN2C CEBPA CHD2 CHD4 CHEK2 CHUK CIC CREBBP CRKL CSF1R CTCF CTNNA1 CTNNB1 CUL3 CUL4A CYP17A1 DAXX DDR1 DICER1 DNMT3A EGFR EMSY EP300 EPHA3 EPHA6 EPHA7 EPHB1 EPHB4 ERBB3 ERBB4 ERRFI1 ESR1 EZH2 FANCA FANCC FANCD2 FAS FAT1 FAT3 FBXW7 FGF10 FGF12 FGF14 FGF19 FGF23 FGF3 FGF4 FGF6 FGFR1 FGFR2 FGFR4 FH FLCN FLT3 FLT4 FOXP1 FRS2 FUBP1 GATA2 GATA3 GATA6 GID4 GLI1 GNA11 GNAS GRIN2A GRM3 HGF HLA-A HNF1A HRAS IDH1 IGF1R IKBKE IL7R INPP4B IRF2 IRF4 IRS2 JAK1 JAK2 JUN KAT6A KDM5A KDM5C KDM6A KDR KEAP1 KEL KIT KMT2C KRAS LRP1B LRP6 LYN LZTR1 MAP2K1 MAP2K2 MAP2K4 MAP3K1 MAP3K13 MCL1 MDM2 MDM4 MEN1 MERTK MET MLH1 MPL MRE11 MSH2 MSH6 MTOR MUTYH MYC MYCL MYCN NBN NCOR1 NF1 NF2 NFKBIA NKX2-1 NOTCH1 NOTCH2 NOTCH3 NOTCH4 NRAS NTRK1 NUP93 PAK5 PALB2 PARP1 PARP4 PAX5 PBRM1 PDCD1LG2 PDGFRA PIK3C2B PIK3C2G PIK3CA PIK3CB PIK3CG PIK3R1 PIK3R2 PLCG2 PMS2 PPP2R1A PRDM1 PREX2 PRKCI PRKDC PRKN PRSS8 PTCH1 PTCH2 PTEN PTPN11 PTPRD RAD50 RAD51B RAD51C RAD51D RAF1 RANBP2 RB1 REL RET RICTOR RNF43 ROS1 RPTOR RUNX1 RUNX1T1 SDHA SDHB SETD2 SF3B1 SLIT2 SMAD2 SMAD4 SMARCA4 SMARCB1 SMARCD1 SMO SOX2 SOX9 SPEN SPOP SPTA1 SRC STAG2 STAT4 STK11 TAF1 TBX3 TERT TET2 TNFRSF14 TNKS TOP1 TOP2A TP53 TRRAP TSC1 TSC2 U2AF1 VEGFA VHL WT1 XPO1 XRCC3 ZNF217 ZNF703
Column: CAM4-10-53-s004.xlsx-Sheet1-Unnamed_2
Caption: subset of 1214 cases, Table S3 (ERneg/HER2 amp subset of 1927 cases), and Table **S4**  Table S4  Click here for additional data file

Paper: PMC7826457
